Paper: PMC4249871
Gene lists read by software from the paper's tables and supplementary files (Rummagene). Names were converted to human gene symbols, whatever the organism studied; row order is not kept.

Column: pone.0111301.s006.docx-0-GENE
Caption: RBM20 rs942077, p = 8.47×10−5 and one synonymous substitution (KLK1 rs1054713, p = 4.16×10−5) (**Table S3**)  SNP associations for serum TSH levels in eMERGE study African Americans. Tests of association using linear regression, adjusted for age, sex, principal component (PC) 1, and BMI were performed. Tests of association at p<1×10−04 are listed. Gene listed is the gene in closest proximity to the SNP. Coded allele frequency (CAF) is for the allele frequency in eMERGE African Americans in the serum TSH study (n = 351).(DOCX)  Click here for additional data file
Genes (53): ABCA13 ARPP21 ASCL4 BBIP1 BICD1 CACNA2D3 CAMKMT CCND2 CENPU CHRM3 CMTM8 COQ5 CREB5 DNAH1 DNAH2 DOCK9 DUSP10 DYNLL1 EMC8 GAREM1 GRM3 HS6ST1 HSFY2 KLK1 LDAH LNPK LRMDA LRRC4C MC2R MSANTD3-TMEFF1 MSX2 MYT1L NETO1 NR3C2 PARD3B PDCD4 PRKD1 RBM20 RGS19 RYR2 SAMD9L SLC12A7 SLC36A3 SQOR SSC5D SUGCT SV2B SZRD1 TCEA2 WWOX XCL2 XKR6 ZNF536

Column: pone.0111301.s005.docx-0-GENE
Caption: FOXE1, three SNPs in PDE10A, four SNPs in THBS4, and eight SNPs in NRG1 (**Table S2**)  SNP associations for serum TSH levels in eMERGE study European Americans. Tests of association using linear regression, adjusted for age, sex, principal component (PC1), and BMI were performed. Tests of association at p<1×10−04 are listed. Gene listed is the gene in closest proximity to the SNP. Coded allele frequency (CAF) is for the allele frequency in eMERGE European Americans in the serum TSH study (n = 4,501).(DOCX)  Click here for additional data file
Genes (53): AAK1 ABO ANAPC5 ANKK1 ANP32B AOX1 ARHGAP5 ASTN2 ATP23 C11orf87 CABP5 CAPZB CD69 CDK14 CDKAL1 CNBD1 COQ2 DCTD DDX10 DENND2D DUSP10 FAM135B FAM227B FOXE1 FSTL4 GLIS1 HCN1 IBTK IGF2BP2 IGFBP5 ITGA1 KIRREL3 MEGF11 MRE11 NFIA NRG1 OR52E2 PDE10A PDE8B PTAFR RELN SELP SESN2 STOM TENT5A THBS4 TPK1 TRMO TTC12 VGLL4 VWC2 WWOX ZNF665

Column: pone.0111301.s013.docx-0-Locus_2; pone.0111301.s007.docx-0-Locus_2
Caption: most of the minor allele frequencies were comparable to those in previously published studies (**Table S10**)  Power calculations for replication/generalization in eMERGE TSH levels study. Power calculations for replication/generalization of SNPs previously associated with serum TSH levels to eMERGE euthyroid European Amercians (EA) and African Americans. SNP rs number, chromosomal location, nearest gene/gene region, coded allele (CA), coded allele frequency (CAF), association summary statistics (betas and p-values), and PubMed ID (PMID) are given for each previously reported association with serum TSH levels in European Americans. Starred (*) CAF represents mean CAF from Taylor et al. Power was calculated for each race/ethnicity using Quanto assuming the previously reported effect size, an additive genetic model, a liberal significance threshold of 0.05, the eMERGE minor allele frequencies, and the eMERGE sample sizes. Power calculations labeled with an asterisk indicate proxy SNPs listed in Table 3 (European Americans) and Table S4 (African Americans) as described in the Methods.(DOCX)  Click here for additional data file
Genes (17): ABO CAPZB FGF7 GLIS3 IGFBP5 INSR ITPK1 MBIP NFIA NR3C2 NRG1 PDE10A PDE8B PRDM11 SASH1 SOX9 VEGFA

Column: pone.0111301.s008.docx-0-Locus_3
Caption: Six SNPs in the FOXE1 region, including rs925489, generalized to euthyroid European American subjects (**Table S5**)  Comparison of associations in eMERGE European Americans with previously published SNP associations for thyroid-related traits. SNP rs number, chromosomal location, nearest gene/gene region, coded allele (CA), coded allele frequency (CAF), and association summary statistics (odds ratio (OR) and p-values) are given for each previously reported association with thyroid-related traits in European Americans. For SNPs not directly genotyped in this study, the proxy in highest linkage disequilibrium in 1000 Genomes CEU samples was identified. Results of adjusted (age, sex, body mass index, and principal component 1) tests of association are given for each previously reported SNP or its proxy in this European American dataset (n = ,501).(DOCX)  Click here for additional data file
Genes (15): ATXN2 CTLA4 FCRL3 FOXE1 HECTD4 HLA-DPB1 MBIP NAA25 NRG1 PTPN11 PTPN22 RNASET2 SH2B3 TSHR VAV3
